Paper: PMC13187244 (part 2 of 2)
Source: Rummagene, which extracts columns of genes from supplementary tables. Genes are given as human symbols even where the study used another organism, and not in the table's order.

Column: 41392_2026_2766_MOESM2_ESM.xlsx-Table_S17-Table_S17_Differentially_expressed_genes_in_OCI-AML3_cells_ZMIZ1_inhibitor_SIH-001_4E_vs_DMSO
Genes (1397): ZNF618, DNASE1L1, NOS1, HLA-DRA, PLEKHG3, SLC25A35, GPM6A, MUC13, TRIM22, MFAP4, CYTIP, COL23A1, SLC12A4, GABBR1, LAMB4, RAB8B, EFNA2, AGRN, OR4K2, PPP1R27, IL6ST, HCK, ST8SIA5, ANKRD44, MAGED1, PHLPP1, NR1D1, ABCC8, TNNT1, MALRD1, TREM1, RIOX2, TSEN2, CNTNAP2, TM7SF2, STX1B, LASP1NB, TMEM169, ANTXR2, STARD8, TMEM117, BCL2, MEIS1, ADAMTS12, BCL3, SLC26A4, SLAMF7, RORB, RPS4Y1, SLC27A2, IER5, COL19A1, ACP3, RPGR, TGFA, GNA15, CTSO, DNAH2, GOLGA8B, IL1B, ARFGEF3, COL4A2, HLA-C, GSN, ACOXL, TIPE3, ADGRA2, TGM2, FCGR2C, GALNTL5, UHRF2, PPM1E, ISYNA1, KLF2, ST8SIA4, ZNF282, DCAF4L2, KLF5, WIPF3, S100A12, SCN1B, BTN2A2, SAT1, POLQ, CDKN2C, WDR86, SLC15A3, SLC2A8, LHPP, BMP2, MMD, TLE6, SKA3, TF, LPCAT4, NINJ1, SLITRK5, BCL6, ANK3, KCNJ15, CYP1B1, ESRRG, ARGFX, COL9A2, PIK3IP1, RGL3, ADAMTSL4, SLC66A1, IER5L, C6, SYT6, POGLUT2, CD84, CERS4, PSAPL1, EHD2, MKX, SH3BGRL3, HLA-DMB, INF2, CD1D, ARHGAP22, LRRIQ4, APOD, NTSR1, KDM4D, CLN6, CD59, FLYWCH1, HAVCR2, PTAFR, HES7, TNIK, ZNF274, TIAM1, ARHGAP40, PLAAT3, MOB3B, ARHGAP9, ANXA2R, SLFN5, ARHGEF3, NMUR1, PLEKHG7, TSPAN18, PTK2, RPP40, DZIP3, ADAMTS1, LSAMP, EIF4E3, TEX15, KCND2, PFKFB2, WNT10B, SERPINA1, DLX4, PTPRD, SLC12A3, DHX58, SERPINB2, C1orf21, GLIPR2, ERVW-1, SERINC2, STARD10, LFNG, PLXDC2, HSD11B1L, DDN, KAZN, NR2F1, MAGED2, IRAG1, ZNF160, RELN, ADM, PRSS23, APOBEC3F, SEMA3B, CD55, GAA, SRRM3, ANG, APOLD1, E2F7, DPEP2, F2R, NMNAT2, CREB5, ABCA9, NEUROD2, NLGN1, POLR1B, APP, KCNJ6, CYGB, SDR42E2, ZNF467, ZNF215, FAM20C, SYT12, MPZ, AIM2, CD109, PMEPA1, BRINP3, SLC67A1, NPW, PFKFB4, CYSTM1, SGK1, TMSB4X, MLXIPL, CASP1, SH3TC1, HBEGF, COL13A1, PLEK, CCDC110, ALKAL1, ITGB8, PGF, SNRPN, CACNA1A, ZC2HC1C, GPR176, DUOX2, RALGPS1, CYRIA, SLC29A2, GDPD1, DHX33, NPAS3, PGAP4, PCED1B, MDM2, SPATA17, CDH6, LMNTD2, ACKR3, RIN3, EXT1, PZP, PPP1R14C, BATF2, MTCL1, KANK1, ECM2, F11R, TMSB10, EXD3, CEACAM1, FGF13, ATRNL1, RALYL, SLC38A5, GBP4, FAM81A, PARP9, SYT5, TIFAB, ARL17B, SERINC5, CD48, LAMB3, NHERF1, KCNN4, OR52K1, FCER1G, CFP, E2F2, RTL8B, OAS1, SHOX2, UTY, EREG, PID1, LATS2, MYRF, PRAME, S100A6, FUCA1, CERS1, MT-ND3, CRTAM, SDC4, RHOBTB2, ZNF396, NECTIN2, PODXL, CAD, NRP2, DNAJC5B, KCNK5, ZFYVE28, SPINT2, GCA, VWA5A, CSF1R, FLT1, ZNF540, MT-ND6, CDK15, ITGAM, TSPAN15, CNBD2, MT-ND2, TNFRSF8, MPEG1, LRRC23, OASL, A2ML1, TMTC1, ITGA6, LRRC58, CXorf38, THEMIS2, C3AR1, SECTM1, CORO2A, SV2C, HOXA13, SDK2, XYLB, TMEM52B, CLDN7, JADE2, SESTD1, CTSK, PCP4L1, NR4A2, PLSCR1, DLEU7, MAN1A1, KLHL3, CLEC17A, ZAN, MEI1, SPSB1, ICAM1, TTC9B, FAIM, SLC30A10, PTPRH, TUBG2, IFT56, FCN1, NOXA1, ALOX5AP, SH2D3C, MRPS6, NEUROG2, POU4F2, PRRT2, LYSMD2, VWF, ELOVL3, DDAH2, KIAA1549, LYRM9, FCAR, DUSP6, HSD17B14, CPTP, SLC5A12, SYCP2L, TNRC6C, SHOC1, CDKN1A, RAB30, HLA-DMA, PLEKHN1, LMTK3, FCGRT, PLXNA2, SLC16A4, ABHD17C, NEDD4L, CYP19A1, ADAMTS20, SCARF2, ASIC3, ICAM3, PRR11, SNAP91, DLGAP3, SLC44A2, TRPM3, STC1, CARD19, POLR3GL, RAB37, SRSF1, GBE1, KRT18, CDH23, KLF12, ALDH3B1, MPDZ, ACTA2, GABRA4, IQSEC2, AP1S2, RASD2, PBX1, C17orf100, CRB1, TDRD1, PTGS2, PCBP3, COL6A2, CADM2, FOXD4L3, SLC26A6, ABCC9, AJAP1, CLEC12A, ITGB2, LRRC4B, ALDOC, DLGAP2, WNT5A, PRDM1, CAMK2N1, CBY1, CAPN5, B4GALT4, PDGFC, PDLIM4, TP53INP2, CDT1, USP54, TBC1D9, RGCC, KREMEN1, PAPSS2, ST6GALNAC5, FAXDC2, TMTC2, RRM2B, FAM131B, ZC2HC1A, PDE3A, B2M, GPAT3, SGPP2, RUFY4, DNAJC4, KIAA1958, UACA, PRKAR1B, NAV1, CLEC2B, CYP4V2, CTSH, CHST15, FSTL4, RGS16, TOP2B, TSPYL2, FAM13B, SLC68A1, LMTK1, TESK2, NRXN3, PTGIR, ALG1, GPR155, SLC7A7, SALL1, CYB5A, PDE4DIP, KDM5D, EFEMP2, CRLF2, EHD4, EPOR, LST1, SLC46A3, PTPRU, SLC1A4, RASGRP4, C1R, LHX9, DYSF, PITPNM3, GRIK2, TBXAS1, PTK6, HDAC11, CASS4, UPP1, CD86, KIAA0513, TYROBP, SIGLEC14, BAIAP3, SOX13, GPNMB, GPR85, ZBTB12, RNF182, GALNT6, TPD52L1, RAB15, SLC44A1, NECTIN4, PDLIM1, CX3CR1, GDF11, NOTCH3, SRA1, HLA-B, CD244, SLC39A4, CUEDC1, AHR, CENPH, KLF4, CPNE3, CD38, LDLRAD3, TP53INP1, RRM2, AVEN, HLA-DQB1, OVGP1, KCNK13, CEMIP2, HFE, CXCL16, AP5B1, SELENOI, ERBB3, ST3GAL5, GEMIN5, INHBA, UCN3, SCIMP, FGF9, GABARAPL1, EPHB3, ARHGAP26, ATP8A2, CRISPLD1, CAPRIN2, ARL4C, H2AC6, HLA-A, EPHA6, SLC12A6, MYT1L, PLOD2, CACNA1C, TSPAN2, PGD, TLR8, LILRB2, CLEC12B, RIPOR2, FCRLA, WIPI1, ELOVL6, CAST, ADGRD1, BMP4, CRX, GNG7, ABI3BP, SAMD12, OCEL1, TENT5C, HPCAL1, PLA2G2C, RIPK3, NRBP2, HHIPL1, UBA7, FAM135B, CYP46A1, FGD2, PDE10A, MYO10, MNMIP1, RHOU, OPLAH, TDRD9, YPEL4, SPOCD1, ALDH7A1, UPB1, ELL2, SERPINE1, AMIGO1, NFE2L3, SPDYE2B, TGFBR1, PANX2, SQOR, ESRP1, OGN, FGL2, HSF4, KCNJ13, LY96, FEM1A, ACOT1, NEMP2, SERPING1, KCNQ1, NXF3, LY86, IZUMO4, POU6F1, COL6A3, RHCE, NFKB2, CBLN3, KCNN2, OR7A17, UNCX, CHFR, ARAP3, FGFR1, CD226, WT1, MMP17, STK33, LHB, PADI2, ADAM19, TREX2, EPB41L1, CLEC4C, DCHS1, KCNQ5, PLXND1, ST14, TLR6, PCNT, THBD, TNFSF9, OSGIN1, ERMN, FPGT-TNNI3K, ITGAX, CYB5R2, RGS7, PLAUR, KBTBD3, PSMG1, PLK2, CRYL1, GGT5, IL16, CPT1A, UNC5C, STAT5A, HS6ST2, TBC1D25, RGS9, GRIN2C, PDK4, LAPTM5, DSE, ASB2, ADAMTS5, BANP, TNFAIP2, AR, RPS27L, TFEC, FZD6, SFXN2, HMCN1, SGCD, ENO2, GOLGA8A, LRP8, APBA1, ZC3H12B, RHPN1, ZNF286A, WSB1, REC8, OLFML3, DUOXA1, LRP1, LTBP4, CYP1A1, AKNAD1, PILRA, ULBP2, MSH5, SPTLC3, IL17D, HSPH1, NUCB1, PSAP, ARRDC3, SPINT1, PHLDA3, ANKRD55, PHLDA2, FAM110B, RCN3, EBI3, TUBA4A, SERTAD1, HTR4, RALGPS2, CLEC4D, ANKRD33B, FYB1, METTL9, TRAF1, NXT2, DNMT1, AMY2B, TFAP2A, DENND6B, C1S, ARL11, CTSD, SLC38A3, PAPSS1, TNNI2, SFXN4, SALL4, FSCN1, TNFSF13B, SPNS2, SLC48A1, PAQR6, MYCBP2, SLC16A5, GLB1L2, DHRS3, DNAJB5, MAFA, ADAMTS16, SLC4A4, CACNA1E, UPK2, C5AR2, ERP27, RBMS2, MAP2K6, RSPH14, EFNA5, SLC22A5, HNRNPM, ADD3, KIAA0040, MMP25, QSOX2, EPHA1, DLL1, SPRY1, NPC2, CCNG1, MT-ATP8, LRRK2, CHSY1, TIMP1, BCL11A, CYSLTR2, PLA2G4C, MST1, ART3, AOAH, BIRC7, APBB3, LBH, C11orf21, PPFIA4, CLMB, RAG1, IRF9, TRPM4, SLC5A3, SEMA6B, TES, APLP2, PIK3AP1, CCDC69, DCPH1, CNR1, PRDM8, HEMK2, DHRS1, TMEM198, GAL, PYCR1, VAT1, MCF2L2, XRCC2, RRAS, JPH2, RTN2, LRRC25, LTBP2, DAPP1, KCNA3, TSHZ3, GPRIN3, IL1R1, HID1, ATP9A, NFATC2, PKD1L2, TIPARP, SLAMF8, ADRB2, ITGA10, BPI, DENND2C, HOOK1, SERTAD3, PLIN4, THBS3, DDX60L, DTX4, RAI14, S100A8, CCDC136, SULT1B1, SUCNR1, FAM162A, SLC24A4, TLR1, SLC19A1, SLC2A5, SESN3, BEND3, SEMA6C, TBC1D2, CDKN2B, CDS1, FMN1, PTPRG, ZNF469, FKBP9, CMSS1, TNFRSF1B, NDRG1, RGS2, SEMA4B, SPDYE2, POLD4, FAT1, RNF152, IGFBP5, CLCA2, CYP4F3, HIVEP2, VAT1L, PRSS57, SOWAHD, NRG1, SLC8A3, LPCAT2, CCL8, GPR162, N4BP2L1, WDR73, TMEM8B, GOLGA8R, PIGL, NRP1, CARD16, RBMS3, IFT80, ADAMDEC1, VENTX, COL24A1, PDYN, OLR1, TNFSF12, INKA2, CACNG8, PMP2, CPT1C, SAMSN1, RNASE6, PORCN, SLC25A48, UBFD1, ICAM5, ST3GAL3, NAT16, EPB41L5, CKB, HECW2, TRPM8, HEY1, MELTF, KCNH5, ABCA5, PEAR1, TRIM72, GNG11, MT-CO1, THBS1, ADAP2, MT-ND4, B4GALNT4, STPG1, FERMT1, MEGF9, TFAP2D, JUP, CD14, SEZ6L2, MYOM1, HASPIN, RUNDC3A, RCBTB2, NPHP1, NFIA, TNFRSF11A, MYO1B, C1QTNF6, NPR3, CHI3L1, MMP14, MYO15A, SLC37A2, RNF144B, ADGRG3, MATN2, EMP3, C3, FCMR, GPR18, SYCP2, TMC1, TCIRG1, YPEL5, SLC40A1, FAM221A, ACSS2, IPCEF1, KRT8, HSPG2, CLMN, SLC2A13, MROH7, TPP1, DCN, FRRS1L, GBP3, GSTM4, TMEM65, ANKRD36C, CHRNA6, MUC20, FLNC, A4GALT, CD40, NKG7, INTU, PRLR, GPBAR1, BLVRB, S100A10, PLIN5, MSR1, ASPNAT, CILP2, CADM4, POLA1, MUC1, MAP7, S1PR5, PLEKHA6, PARP15, ADGRE1, MYO15B, ADGRB3, PIWIL3, PARP10, PRR5, PRKDC, TERT, CCAR1, DDX3Y, FPR2, GNG2, PABPC1L, SMPD1, PPP2R5B, GSTA4, TK2, RELL1, ANKHD1-EIF4EBP3, RTN4RL2, FXYD6, PELI1, SULF2, RARG, SNX21, SAXO4, DCST2, OAF, DNM1, CLSTN2, TNXB, ADGRA3, MAPT, CD47, MT-ND5, WDR4, SGSH, PCLAF, ZFP36L1, ALDOA, NQO2, CSF3R, SUGCT, VIM, ITGB5, SORBS1, RCOR2, IFI35, RTL3, HCN2, SLC13A1, ACSF2, GRAMD1B, NOP14, PXDC1, NLE1, MME, FGR, RTL8C, PTPN14, IL21R, DPYS, SLC25A15, ADCY4, NACC2, PTCH1, ALS2CL, POLR2J2, TRIM21, TIMP2, IER3, RGS3, FCGR2A, ALKBH7, NCF2, GCNT1, CTTNBP2NL, CST3, HK3, CCNA1, MIPOL1, VSIG10, ENPP1, IRX5, HMOX1, PLEKHH2, SLC6A13, SORCS1, LAMC3, GIMAP8, BTN3A1, FTH1, DNAH6, FIGN, OTX1, ASTN2, SNAI3, INSYN1, TCAF1, SUSD3, CRISPLD2, PRRG4, FCRLB, IL11RA, GM2A, MT-CO2, PIP4P2, FOSL1, CMTM3, FGF10, IRS2, ZFP28, CPNE7, VASN, SEMA3C, DPPA4, WLS, INPP4B, CXCR2, TMLHE, P4HA1, DUSP2, AGT, CLEC7A, FAM50B, FCGR2B, ELAVL4, IFI44L, HPSE, MGLL, FGD4, MYC, GLRX, ZFP57, CTTN, ACVRL1, SCN2A, PNPLA1, ATOSB, CCND2, HAPLN2, SAC3D1, PTP4A3, GRN, H2BC5, BTG2, ZNF585A, IFI6, ADGRE3, GADD45A, RASGEF1B, KRABD2, DLGAP1, AASS, ITGA8, DEGS2, ZNF774, SIGLEC16, CYP2E1, LIPA, COL25A1, KYNU, PCDHA4, DPP10, ADGRL3, LEPR, AHNAK2, PINK1, CHORDC1, FTL, GOLGA8M, IBA57, DOCK4, LSM8, TMPRSS13, SLC26A11, ZNF827, LGALS1, C19orf38, POLR1F, ADSS1, TACC2, C3orf80, HMGCL, HLA-F, SPHK1, MS4A6A, NUAK1, PARP14, REM2, TCAF2, FPR1, CD300A, KIF13A, RAB13, FBXO27, LYG2, MT1X, TNFSF15, BCL7A, ADSL, CD46, GPR3, HERC2, AK8, RIMKLB, GAREM1, CD36, ARL8A, SNX20, SLC27A4, SH3BP1, ARMC6, CCDC190, IL10RA, NFE2, SLC9A5, ABAT, FCER1A, PTGS1, MTMR11, CSGALNACT1, RND3, PSTPIP2, TNFRSF14, SLC39A14, PAX5, SPACA6, CYLC2, H1-2, ANXA1, SKIDA1, RNF144A, TBX15, AGER, PEX11G, IFT27, DUOX1, GPR160, ITGA2B, PTPRO, CALCOCO1, TMEM45A, CDA, ERMP1, PPEF2, MAFB, HEYL, GRM1, PDE6H, GMPR, HMGA2, ABCC3, FBXL5, HACD4, HSPA6, PARVA, PSD2, RNFT2, TRPS1, NOL3, PTX3, GRIA4, EPS8, UNC5B, PERP, COL7A1, TMEM134, FLRT2, PPM1J, LSP1, IRGM, NKD2, EML5, LRG1, ZYG11A, EMP2, P2RX1, LGALS3, PDE11A, SPATA13, BCL2A1, BTN3A3, ZNF483, PLEKHA1, HFM1, CAPS2, ZHX2, AOC3, RASA4B, CFAP58, SYT7, PIR, LILRA5, CALCB, MXRA8, CXCL3, SLC7A6, CD101, GOLGA8N, GPRC5C, SFRP2, APOL1, MMP11, MANSC1, MAP3K6, TGFBI, IFI30, LRRK1, DNASE2, HDAC6, HOMER1, MACROD2, PMEL, GAL3ST1, FBLL1, PEX39, KIF26B, SPTBN4, PCOLCE, AQP9, KCTD12, GBP2, IL18, ADAMTS10, SLC23A2, MBD5, CR1, EXPH5, ZNF676, MLANA, AGAP1, ZNF185, DHRS7, PLPPR3, ZNF385D, GDF15, MYO5C, PLEKHG1, TPRN, OGDHL, WDR87, SHISA9, MAPK13, UNC5CL, ABCA8, ITM2B, ABHD4, SOWAHC, GPC4, GAR1, GSTM2, ARL17A, YPEL2, B3GALT4, GAL3ST4, SHE, NTRK3, NCKAP1, IRX3, P4HA2, EFNA4, YPEL3, ZC3H6, EHHADH, KLK1, SPP1, ITGB7, CCDC80, OR5A1, DRAM1, CDC42EP4, PCSK4, S100A9, PELI3, RXFP1, GIMAP1, CFAP69, CA8, GLIS3, CXCL8, RAB31, TMEM91, KCND1, GPI, CBX7, AMN1, BNC2, LIF, TBXA2R, SLC10A4, TP53I11, AGPAT4, WAS, LPAR1, LGI4, PSMA8, ZYX, SNAP25, TSHZ2, TFAP4, SOX9, ZNF521, MAFF, ODC1, SELENOM, TUBB4A, NMRK1, ABLIM3, NIBAN2, BCORL1, DHCR24, SORT1, TMEM156, PBLD, TMEM150B, FBXO36, LGALS9, MMP9

Column: 41392_2026_2766_MOESM2_ESM.xlsx-Table_S18-Table_S18_Differentially_expressed_genes_in_OCI-AML3_cells_ZMIZ1_inhibitor_SIH-002_4H_vs_DMSO
Genes (960): ALDH7A1, CD55, SLFN5, SEMA4B, TGFBR3, TMEM156, CLSTN2, SLC27A4, GPR18, PTK2, KIF26B, HASPIN, TGM2, RBMS3, IFITM10, TGFBR1, IFT43, PTPN13, HSPH1, MACROD1, NTN5, CD84, PLIN5, FXYD6, FHL1, FLT3, HSD11B1L, SLC46A3, THEMIS2, PERP, NTRK2, TFAP4, IGFBP5, TMT1A, GRM1, CAD, TMEM198, EFNA4, PTP4A3, PCLAF, POLD4, AGPAT4, BTN2A2, GOLGA8N, MAN1A1, MCM5, PNPLA1, PRKDC, LRRK2, PCSK4, MELTF, HAVCR2, CTSK, CMTM3, ZYG11A, PHLPP1, UBFD1, POLA1, HMGN5, CORO2A, TP53I11, SEMA3G, SOCS3, IL1R1, APOL3, IER5L, KCNMB3, PTGS2, FEM1A, HMGCL, CHORDC1, RIPK3, IRF9, CST3, TP73, ABCC3, TMEM88, TYROBP, FBXO36, TIAM1, FLT1, GCA, POLR3GL, P4HA1, DHRS3, EXT1, AGER, CASS4, SLC44A1, SELENOM, RAB15, ADAMDEC1, GPAT3, RND3, ANKRD33B, CCDC80, PLA2G4C, MYO5C, FAM135B, TMTC1, DPYS, KANK1, GTF2IRD1, CPNE3, WAS, KCNN4, RSAD2, FBXL5, RUNX1T1, PBX1, TNFSF12, B2M, AMY2B, TMEM256, LTBP2, HLA-DQB1, ATOSB, SLC44A2, CLMN, JMY, CD59, SORBS1, NUAK1, ZNF467, CTSO, NR1D1, GBP3, KIR3DL1, TNFAIP2, GMPR, LFNG, KRABD2, DDX60L, MSANTD3, CACNA1A, TNRC6C, ACSS2, FTL, SLC4A4, ZNF132, GPR162, THBS3, CREB5, CKB, ZMAT3, H4C8, TOMM7, MICAL3, TOP2B, CYTIP, PLIN4, LDLRAD3, C1R, IFI35, HOXA5, IER3, TNFSF13B, PTGIR, MTMR11, CCDC146, ZNF397, LMTK1, SYCE3, TPRN, HCK, CD163, UPP1, MYCBP2, AMIGO1, ULBP2, ERP27, IGFBP3, MT-ND4, KCNA3, SALL1, B3GALT4, SORT1, TNNI2, GRIN2C, CXCL2, SYCP2L, LGALS3, SLC30A10, H2BC5, SPRN, CD1D, RNF112, PTPRH, TENM4, MT-ND3, GIMAP1, RCN3, ARMC6, PGD, HLA-DMB, GADD45A, PEX39, ZYX, DRAM1, CYSLTR2, PARP9, FCER1A, TCAF2, H2BC12, PDYN, CTSD, CAPS2, TESK2, ADAMTSL4, TMEM8B, PSAP, ITGA10, HBEGF, PAPSS1, RXFP1, TMTC2, CLEC4C, CTTN, WWC1, TEX51, HNRNPM, GPR65, GPRIN3, FCGRT, LASP1NB, FGL2, ITGB7, TLR1, ALKBH7, RRM2, ACSF2, MNMIP1, CAMK2N1, LHX4, SPNS2, ACP3, BTN3A3, OR52K1, RAB30, ADAM19, SLC24A4, H1-2, PKD1, DEPP1, TGFA, SLC11A1, TNIK, ACOXL, MAPT, DCST2, HSD3B7, VAT1, PPM1E, CFAP44, TBC1D9, MAPK13, CHI3L1, MAFB, SULF2, F2R, INPP4B, ELL2, PDXP, PAPSS2, TNFRSF1B, P2RX6, TFEC, GPNMB, ESRRG, SPACA6, MMD, PRIM1, DHX58, CLEC2B, NECTIN2, NFE2L3, TSHZ3, ZNF827, PDLIM1, RBM44, IL21R, ACOT1, PLP2, MAGED2, TF, ZNF222, SERTAD3, TDRD7, COL9A2, C3AR1, TRIM22, APBA1, PCED1B, ABCA5, MEI1, ZFP36L1, B4GALT4, SERTAD1, RTL3, RTN2, TMSB10, LIF, LRRIQ1, SUGCT, MS4A6A, PDF, METTL9, DISC1, GDF15, PLEKHH2, SLC40A1, FAM13B, IRX5, SMPD1, NPW, ZNF676, CXCL8, ABCA10, XYLB, PLAAT3, SIGLEC14, CLN6, YPEL4, PIK3AP1, TIMP1, GRIK2, ADGRB3, CRISPLD1, CHRNA6, ZAN, PIP4P2, CRYL1, OR7D2, NRBP2, IQSEC2, IL1B, SGK1, BLVRB, PELI3, FAM81A, ALS2CL, RPGR, SPINT1, SERINC5, RASA4B, FGR, RGS9, APOL1, PCNT, KDM4D, ARLN, LHX9, NRXN3, COL7A1, SAC3D1, LRRC23, GNA15, UNC5CL, LHB, CDS1, RWDD2A, WNT5A, VENTX, BCL2, TMEM45A, TTC9B, IL6ST, STX1B, GPT, MYO10, DYNLT1, S100A9, BAIAP3, ZNF483, RHPN1, RBPJL, TNFRSF14, CDT1, SLC12A6, CYSTM1, TUBA4A, DHRS7, USP31, P2RX1, CEACAM1, ABAT, SLC7A6, DUSP6, HOXA13, SRA1, PTK6, RHOC, OLFML3, PLEKHN1, PRKG1, CPNE7, ELOVL3, TRIM21, TM7SF2, PLSCR1, SLC16A7, PRL, DHX33, PAQR6, PDE3A, ABHD17C, JUP, OCEL1, NFAM1, HLA-A, DNMT1, KCNJ13, NRP1, IL11RA, LPAR1, IFI6, MRPS6, AIM2, RAB37, FTH1, RGS3, ZHX2, TREM1, PDE6H, ASAP3, ADAP2, NAT16, GDPD1, GIMAP4, APBB3, SAMSN1, VAT1L, NR2F1, FPGT-TNNI3K, DENND6B, TIMP2, C12orf75, CD48, UTP4, TONSL, ZIC5, CD46, SLC19A1, CYP4V2, HMCN1, SFRP2, FAM13A, C11orf21, ZFP36L2, CRLF2, ERMN, KIAA0040, SHE, DAPP1, ARHGAP9, CERS4, MYO15B, MKRN2OS, ADRB2, TMEM169, ADGRD1, FYB1, CENPH, CR1, SLC2A14, PFKFB2, FMNL3, PPAN, ENO2, CFAP45, REC8, CLMB, FOSL1, ITGA2B, CBY1, GCNT1, NXT2, PLK2, ST6GALNAC5, IL6R, SKI, NAV1, GBE1, CD40, PFKFB4, IRS2, HDAC11, TP53INP1, MT-ND6, F8, SAT1, SAXO4, CADM4, CYP2E1, CDA, TBXAS1, ITGAM, CACNA1E, PID1, TNNT1, CELF4, TLR6, BANK1, DTX4, ZNF704, DHX37, CSGALNACT1, KCNJ6, DCPH1, PTAFR, PTX3, LGI4, MPZL3, CDKN2C, INTU, RGCC, LTC4S, EXD3, IFT80, C1S, HEMK2, GAL3ST4, SERPINB2, IRX3, MOB3B, ROCK2, ZC3H12B, RUFY4, ADGRG3, CACNA1C, MT-CO2, GBP2, DDN, ARHGAP35, PADI2, CARD16, PPM1J, C1QTNF12, SERPINE1, KCNJ15, S100A6, AHR, GNG2, TRPM4, GAA, ZNF487, CYP4F3, RHOBTB1, NPY, POLR1B, TMEM201, ARL4C, FHOD3, NACC2, UNC5C, HFE, SLC7A7, OGDHL, CYB5R2, RAI14, NLRC4, PRDM1, HSD11B1, NQO2, ADSS1, RGS16, WLS, NCF2, ARHGAP22, RASGRP4, CTSH, GPR160, GIMAP8, LTBP4, PSAPL1, SH3TC1, SOWAHD, SCIMP, RPS27L, MPEG1, SQOR, PHLDA2, NIBAN2, GM2A, SIGLEC16, PARP10, FCER2, ITGB5, EMP2, ARAP3, FGD4, LBH, PSTPIP2, TIPARP, KCND2, PDGFC, MYO15A, ABI3BP, TNXB, CASP1, CX3CR1, HMGN3, NTRK3, BCL3, GNG11, ADAMTS1, HLA-B, AP1S2, ADCY9, BMP2, PCBP3, PRLR, NEUROG2, GABBR1, NEMP2, LRRC52, SOWAHC, ADD3, SESTD1, FAM162A, CFP, LAT, CBX7, NHERF1, EGLN1, IZUMO4, SNX21, PRRT2, TASL, PGF, SPSB1, LPCAT4, PXDC1, PIK3IP1, TPP2, MEAK7, H2AC6, PDE9A, MYOM1, BTBD19, WNT10B, ATP8B1, CLEC1B, CLEC12B, DPP10, FAM131B, GNG7, VWA5A, CDKN2B, HAPLN2, PLA2G2C, HLA-DMA, CD36, TNFRSF12A, GREM1, DNASE2, SGSH, MLC1, ADAMTS12, DNAH2, CLEC12A, KLF4, FLRT2, GABARAPL1, MLANA, NINJ1, SOX13, ITGB8, TCN1, LEPR, ANTXR2, CYB5A, PLPPR3, JADE2, FGD2, TGFBI, TSPYL2, SV2C, LILRB1, GSTM2, SERINC2, NOL3, SLC26A4, SERPINA1, HOMER1, KLHL3, ST3GAL5, FPR2, FUCA1, PLAUR, CXCL3, EPHA1, CHST15, S100A10, OSGIN1, EPHB3, RGS2, ACKR3, ITGA6, CYP1B1, ANKH, HERC2, FCGR2A, EHD2, CAST, LY96, SESN3, ADGRA3, HMOX1, KCNK5, NFKB2, YPEL5, CD14, DUSP8, HDAC10, DIPK1A, MTCL2, CXCL16, HLA-C, FCGR3A, FKBP9, FCMR, KIF13A, ASPNAT, S100A12, OVGP1, RBMS2, LRP1, CARD19, FCGR2B, HSPA6, TBC1D25, RHOBTB2, SNAI3, REM2, PINK1, BANP, MS4A3, NECTIN4, PELI1, RHOU, FCGR2C, FCRLA, FCER1G, DHRS1, ME1, CDH23, GPI, FFAR2, ASIC3, HK3, CTNND1, CCDC141, BPI, ITM2B, LRG1, NMNAT2, TNFSF15, LRRC25, DEGS2, ACVRL1, GPBAR1, ISYNA1, SLC15A3, BTG2, POU6F1, MKX, ARID3C, TUBG2, MAFF, GBP4, GSTA4, SLC38A5, C5AR2, THBD, SDHAF4, ASB2, IPCEF1, TNFRSF8, HSD17B14, SLC39A14, KLF5, PIR, PANX2, CDKN1A, IL10RA, CD47, NPC2, SPP1, PCP4L1, ABCA6, SLITRK4, HOOK1, UHRF2, PCOLCE, SYCP2, LRRK1, SLC26A11, CAPRIN2, CAMK4, RELL1, CSF3R, FCAR, S100A8, STC1, NXF3, DSE, FAXDC2, RIPOR2, SMPDL3A, ST8SIA5, DNASE1L1, ABHD4, BCL6, SRSF1, TMSB4X, DHCR24, QSOX2, PTPN14, STARD8, ADGRA2, TLR8, GRN, RARG, TSPAN2, FSCN1, FAM110B, EMP3, CD226, ZNF784, RAB8B, CPTP, SLC1A4, SH3BGRL3, GLIPR2, SCN1B, THBS1, DLX4, SLC16A4, TCIRG1, ST14, PHLDA3, COL23A1, MST1, TBX15, GEMIN5, POU4F2, C21orf58, SUCNR1, ABLIM3, GPC2, CILP2, ADCY4, CLEC4D, LRRC4B, RASD2, PTGS1, STRC, CD244, WIPI1, ALDOC, KAZN, RGL3, B3GNT5, TNFSF9, SKOR1, LHPP, DNAH5, UNCX, SLC37A2, MLXIPL, CSF1R, RCBTB2, TFAP2A, SLC25A35, LILRA5, EIF4E3, RAB31, SAPCD2, SLC9A5, WSB1, CLEC7A, RRM2B, BMP4, PITPNM3, C3, CTF1, PLXDC2, MPZ, GPR85, SLC67A1, ANG, FBXO27, ESRP1, S100A4, MXRA8, AMN1, KIAA0513, EPS8, ABCG1, RRAS, GOLGA8B, CUEDC1, HLA-F, CCND2, PALM2AKAP2, LGALS1, C3orf80, LGALS9, DENND2C, CYGB, N4BP2L1, MAP3K6, BATF2, QRICH2, ANKRD44, TSHZ2, KBTBD3, LY86, ZNF462, SDC4, CD70, F11R, GAL3ST1, DNAJC4, FPR1, CNR1, UPB1, VCAN, RNF39, OPLAH, CBLN3, SLAMF8, ZNF469, SUSD5, ZC3H6, ADGRL3, SEZ6L2, PORCN, KYNU, ZBTB12, WDR81, TMEM91, DDB2, MMP9, HSF4, SEMA6B, TMEM134, ITGB2, ADM, VSIG4, FAM209A, ARRDC3, SLC66A1, ADGRE3, ELAVL4, NOXA1, HEY1, PLD2, ERVW-1
